Paper: PMC10091541
Source: Rummagene, which extracts columns of genes from supplementary tables. Genes are given as human symbols even where the study used another organism, and not in the table's order.

Column: 13048_2023_Article_1147.nxml--Gene_symbol
Caption: of 26 m6A RNA methylation regulators were collected from previous studies, including 9 writers, **1**  Three types of m6A modification regulators and their primary biological functionsMethyltransferase-like 3METTL14METTL16WTAPVIRMAZC3H13RBM15RBM15BCBLL1YTH domain containing 1YTHDC2YTHDF1YTHDF2YTHDF3HNRNPCFMR1LRPPRCHNRNPA2B1IGFBP1/2/3RBMXELAVL1IGF2BP1Fat mass and obesity-associated proteinALKBH5
Genes (20): WTAP, RBMX, YTHDF2, METTL14, VIRMA, YTHDF1, YTHDF3, LRPPRC, CBLL1, RBM15, ZC3H13, HNRNPA2B1, FMR1, ELAVL1, HNRNPC, RBM15B, METTL16, YTHDC2, ALKBH5, IGF2BP1
